Paper: PMC6252025
Gene lists read by software from the paper's tables and supplementary files (Rummagene). Names were converted to human gene symbols, whatever the organism studied; row order is not kept.

Column: AJMB-10-269.nxml--Samples
Caption: urine samples to which a small amount of acid was added. For microbiological tests (**Table 3**)  The results of all experiments (turbidity, culture, PCR and LAMP) for clinical specimensC1C2C3C4C5C6C7C8C9C10C11C12C13C14C15C16C17C18C19C20
Genes (11): BBS9, C12orf57, C2, C3, C4A, C5, C6, C7, C9, PLAC8, SUPT20H
